Paper: PMC5640239
Gene lists read by software from the paper's tables and supplementary files (Rummagene). Names were converted to human gene symbols, whatever the organism studied; row order is not kept.

Column: pone.0186258.s001.xlsx-Equine_Urine_Spectrum_Count-Unnamed_2; pone.0186258.s001.xlsx-Sheet2-Unnamed_5
Caption: other proteins were detected in the normal mare urine and are listed in the **S1 Dataset**  Proteomics dataset containing all of the identified horse urine proteins from LC-MS/MS analysis and Mascot database searching.(XLSX)  Click here for additional data file
Genes (38): KRT1, NCOR2, AXL, ALB, KNG1, KRT5, HSPG2, COL1A1, PIGR, KHSRP, MACF1, SERPINC1, TTC28, CLCA1, UMOD, KRT73, UBA52, VNN1, EPCAM, NRIP1, C4A, ANPEP, CDH15, CDH1, DSC2, CILP, EGF, SYN1, MUC5AC, KRT16, EFEMP1, KRT17, CDH6, FAM151A, AMBP, SERPINA6, COL6A3, KRT6A
